Source: Rummagene, which extracts columns of genes from supplementary tables. Genes are given as human symbols even where the study used another organism, and not in the table's order.

Genes (5): MYD88, UHRF1, APTX, SDCCAG8, ALKBH3
Column: v1.xml-Table_3-Gene

Paper: PMC12486153
